Paper: PMC2661883
Source: Rummagene, which extracts columns of genes from supplementary tables. Genes are given as human symbols even where the study used another organism, and not in the table's order.

Column: 1478-811X-7-1.nxml--Protein
Caption: interaction partners have been described in different cellular systems (listed in tables 1 and **2**)  SH3 domain interaction partners of NckAblAck1ADAM15Bcr-AblCasein kinase 1 (γ2)CblCD3εDCCDOCK180Dopamine D4 receptorDynamineIF2βFAKFasLGC-NAPhnRNPκHPK1IRS-1NAP1BPNckAP1NIKN-WASPPAK1PAK3PINCHPRK2RalGPSR-RasSam68SOCS7SosSynaptojaninTBK1TNIKWASPWIPYAP65
Genes (19): ABI1 ADAM15 DCC DOCK1 KHDRBS1 LIMS1 MAP4K1 PAK1 PAK3 PKN2 PTK2 RRAS SOCS7 TBK1 TNIK WAS WASL WIPF1 YAP1
